Paper: PMC12561217
Gene lists read by software from the paper's tables and supplementary files (Rummagene). Names were converted to human gene symbols, whatever the organism studied; row order is not kept.

Column: ADVS-12-e06900.nxml-Table_1-Candidate_Gene
Genes (20): BRWD1, CHODL, FGF9, FHOD3, GMFG, MBOAT1, MNS1, NDUFV1, PAQR8, PEX26, PGAM1, PIP4K2A, PISD, RNF150, SH2D4A, SOCS5, SOX1, VPS53, ZNF469, ZNF786
